Paper: PMC12748426
Gene lists read by software from the paper's tables and supplementary files (Rummagene). Names were converted to human gene symbols, whatever the organism studied; row order is not kept.

Column: 12672_2025_4163_MOESM1_ESM.docx-0-Genes
Genes (209): AACS ABCA1 ABCB11 ABCB4 ABCC1 ABCC3 ABHD3 ACACA ACADM ACBD4 ACBD5 ACER1 ACHE ACOT13 ACOX2 ACOXL ACP6 ACSL4 ACSL5 ACSL6 ACSM3 AGK AGMO AGPAT2 AHR AKR1B15 ALDH3A2 ALDH3B2 ALOX12B ALOX5 ALOX5AP ALOXE3 AMACR ARSI ARSJ ARSK BCHE BMAL1 CARM1 CBR4 CCNC CDIPT CDK19 CDS2 CEPT1 CERK CERS3 CH25H CHD9 CIDEA CPNE3 CPT1A CPT1B CRLS1 CYP1B1 CYP2J2 CYP39A1 CYP3A4 CYP4F22 CYP4F3 DBI DDHD1 DECR2 DEGS2 DPEP2 EBP EHHADH ELOVL5 ENPP7 ESYT2 ETNK1 FABP3 FABP5 FAR1 FDPS GDPD1 GDPD5 GGPS1 GLA GLIPR1 GPCPD1 GPD1L GPD2 GPX2 GRHL1 HADHA HADHB HEXB HILPDA HSD11B1 HSD11B2 HSD17B1 HSD17B11 HSD17B13 HSD17B2 HSD17B3 HSD17B4 INPP4A INPP5D INPP5F INSIG2 LGMN LPCAT2 LPCAT4 LPIN2 LRP2 LSS MBTPS2 MCAT MCEE MECR MED10 MED15 MED20 MED21 MED22 MED23 MED24 MED29 MED30 MED7 MMAA MTM1 MTMR6 MVK NCOA1 NCOA3 NFYB NPAS2 NR1H3 NSDHL NUDT7 ORMDL1 ORMDL3 OSBPL10 OSBPL8 PEMT PHOSPHO1 PI4K2B PI4KB PIK3C2A PIK3C3 PIK3CA PIK3CG PIK3R2 PIK3R5 PIK3R6 PIP4K2C PITPNB PLA2G1B PLA2G2A PLA2G2D PLA2G4C PLA2G4D PLA2G4E PLA2G4F PLA2G5 PLD3 PLD4 PLEKHA3 PLEKHA5 PLEKHA6 PNPLA2 PNPLA3 PNPLA8 PPARD PPP1CB PPT1 PPT2 PRKACB PTDSS1 PTEN PTGES2 PTGR2 PTGS1 RAB5A RAN RUFY1 RXRA SACM1L SAMD8 SAR1B SC5D SCP2 SEC24A SEC24D SGMS1 SGPP1 SLC25A1 SLC25A20 SLC27A2 SLC44A2 SMPD2 SMPD4 SRD5A3 STARD10 STARD4 SUMO2 TBL1XR1 TBXAS1 THRAP3 TIAM2 TIPE2 TM7SF2 TNFAIP8 TNFRSF21 VAC14 VAPB VDR

Column: 12672_2025_4163_MOESM2_ESM.docx-0-Genes
Genes (15): ABCC1 BCHE CDIPT CDK19 HSD11B2 LHB PLA2G1B PLA2G5 PLEKHA3 PNPLA2 PTGR2 SLC27A2 SRD5A3 THRAP3 TM7SF2
